Paper: PMC7693709
Gene lists read by software from the paper's tables and supplementary files (Rummagene). Names were converted to human gene symbols, whatever the organism studied; row order is not kept.

Column: fgene-11-576442.nxml--Hub_genes
Caption: in the PPI network. DR specific miRNAs associated with hub genes are listed in **Table 4**  Hub genes and the associated altered miRNAFN1IL6COL1A2COL4A1COL4A2SPARCMMP9
Genes (7): COL1A2, COL4A1, COL4A2, FN1, IL6, MMP9, SPARC
